Source: Rummagene, which extracts columns of genes from supplementary tables. Genes are given as human symbols even where the study used another organism, and not in the table's order.

Genes (5): DNMT1, EZH2, HDAC9, IDH1, IDH2
Column: 12943_2022_Article_1664.nxml--Target
Caption: 10 small-molecule epigenetic drugs have been approved to treat several types of cancer (Table **2**)  Approved small-molecule inhibitors of epigenetic enzymes for cancer treatmentsDNMTHDACIDH2IDH1EZH2

Paper: PMC9554963
